Source: Rummagene, which extracts columns of genes from supplementary tables. Genes are given as human symbols even where the study used another organism, and not in the table's order.

Genes (18): IL17RE IL1A TLR1 CR1 IL4 NOS2 G6PD IL4R ABO ADCY9 GBP7 CD40LG C6 TNF IRF1 IL10 SPTB GNAS
Column: 1475-2875-9-119.nxml--Gene_Symbol
Caption: and for three SNPs in the Massalit out of the 26 informative SNPs (Table **1**)  The rs numbers, chromosomal position, gene symbol of the SNPs analysed in this studyGBP7IL10CR1IL1AIL17RETLR1C6IRF1IL4TNFABOSPTBADCY9IL4RNOS2GNASCD40LGG6PD

Paper: PMC2877684
